Gene lists read by software from the paper's tables and supplementary files (Rummagene). Names were converted to human gene symbols, whatever the organism studied; row order is not kept.

Genes (13): ADAMTS1, ADAMTS5, CA12, COL2A1, COL6A2, FOXF1, IL6, KRT8, MMP13, MMP3, PAX1, SOX9, TIMP1
Column: ijbsv11p0133s1.pdf-0-Gene_symbol
Caption: then followed the instruction to perform RT-PCR. The sequences of primers are shown in **Supplementary Material**  Tables S1 - S2  Click here for additional data file

Paper: PMC4279089
